Paper: PMC12450512
Source: Rummagene, which extracts columns of genes from supplementary tables. Genes are given as human symbols even where the study used another organism, and not in the table's order.

Column: ztaf065_supplementary_data.docx-3-Biomarker
Genes (196): BTN3A2, SELE, MPO, TGFA, STC1, TNFSF13B, CXCL12, TNFRSF4, TRIM5, ITGB5, CPE, TIMP4, TEK, TNFRSF19, ZBTB16, CTSL, HNMT, TF, CD207, LPL, FADD, ICOSLG, CD70, TGFBR2, CNTNAP2, CD84, LILRB4, ALCAM, ADAMTS13, IL12RB1, CEACAM8, CCL3, IFNGR1, VEGFA, VSIG2, CCL15, KITLG, TFPI2, AMBP, NECTIN4, GLO1, IL16, CCN1, CXADR, ERBB2, NCR1, IDUA, WFDC2, CDSN, CLEC4A, PPY, CXCL13, KLRD1, RETN, CTSV, AREG, PRDX3, BACH1, ESM1, SPON2, S100A11, S100A4, KLK11, SPP1, SPRY2, MASP1, FGFBP1, NPPB, TREM1, FOLR1, HSD11B1, LAG3, TNFSF13, IL4R, CLEC4D, HAVCR1, MARCO, FURIN, LEP, TPSAB1, CLEC4G, FCRLB, CD4, THBS2, IL1RN, FAS, GPC1, PRKCQ, ERBB4, AXL, DCN, IL6, EIF4G1, EGFR, CLEC4C, IL36R, RARRES2, TRIM21, SPON1, SDC1, CD27, ITGA6, PTX3, PADI2, PGLYRP1, TCL1A, KLK13, ACE2, CD163, GALNT3, EPHA2, SORT1, TNFRSF13B, SLAMF7, ABL1, SERPINA12, NF2, SRC, GRN, CD160, VEGFD, ICA1, DECR1, WIF1, IRAK1, CSN1S1, DFFA, EPHB4, CEACAM1, ITM2A, RIGI, ITGB6, PSIP1, EGLN1, REN, KRT19, HAO1, PAPPA, CRNN, EGF, LY9, SIT1, CTSD, CCL22, ITGB2, ADM, LAMP3, PRDX1, HEXIM1, MERTK, CD93, TNFSF10, GPNMB, TNFRSF11A, DCTN1, PCSK9, HSPG2, CA9, EDAR, CLEC6A, MSLN, MILR1, CEACAM5, TNFRSF10A, AGRP, CHIT1, TNFRSF6B, PIK3AP1, TGM2, TNFRSF10C, CD48, RET, VIM, TRAF2, NFATC3, MEPE, IL10, CPA1, DPP10, CD28, FASLG, SCGB3A2, CXCL16, ITGA11, CDH5, CKAP4, ANXA1, RSPO3, DLL1, CLEC7A, PRTN3, GLB1, TNFRSF11B, MIA, IGF1R, HGF
